Paper: PMC7237638
Gene lists read by software from the paper's tables and supplementary files (Rummagene). Names were converted to human gene symbols, whatever the organism studied; row order is not kept.

Column: fphar-11-00546.nxml--KEGG_pathway
Caption: components, and a component could also interact with several targets related to female infertility (**Table 1**)  Candidate pathways and targets of BCR for DORLongevity-regulating pathwayCYP19A1Oocyte meiosisCCNB1Th1 and Th2 cell differentiationGnRH signaling pathwayMAPK1CXCL2RELACOL1A1SPP1
Genes (24): MMP2 IL6 GSDMD CCND1 CXCL2 CTNNB1 CDK2 CCNB1 CDKN1A JUN NOS3 PGR CASP3 IL1B MMP9 IL18 MAPK1 BCL2L1 NLRP3 RELA ESR2 CYCS BCL2 FOS

Column: fphar-11-00546.nxml--Target
Genes (19): PRKCA MAPK1 PPARG PTGS2 RELA BAX BCL2 AHR CYP1A1 CCND1 PGR CDK2 CYP1B1 CYP1A2 TP53 CAT MMP2 JUN CCNA2

Column: fphar-11-00546.nxml--KEGG_pathway_1
Genes (7): CXCL2 SPP1 CYP19A1 RELA MAPK1 COL1A1 CCNB1
